Source: Rummagene, which extracts columns of genes from supplementary tables. Genes are given as human symbols even where the study used another organism, and not in the table's order.

Genes (11): AP1S2, CASK, DCX, ARX, OFD1, HCCS, L1CAM, SLC9A6, FLNA, OPHN1, MED12
Column: v1.xml-Table_2-Gene

Paper: PMC3531238
